Source: Rummagene, which extracts columns of genes from supplementary tables. Genes are given as human symbols even where the study used another organism, and not in the table's order.

Genes (52): ABCC4, ACACA, ACLY, ADAM10, ADRB1, ADRB2, AGR2, ALB, ALCAM, ALDH1A3, ALDH3B2, APLP2, APOE, B3GAT1, BEND4, BIK, C2, CLDN4, CLDN7, CLDN8, COXFA4L3, DNAH5, DPP4, F2, FAP, FOLH1, GDF15, GLYATL1, GOLM1, H2AC25, HOXB13, HOXC6, KCNN2, KLK12, KLK15, MS4A8, NKX3-1, NPY, OR51E1, OR51E2, PLA2G2A, PPM1E, SLC13A3, SLC44A4, SLC45A3, SMIM22, STEAP4, STX19, THBS4, TMSB15A, TRPM8, TSPAN8
Column: DataSheet_1.xlsx-Sheet5-BPH_UP
Caption: of candidate lncRNAs, miRNAs, and mRNAs were calculated by the equation −ΔCT (11). The **Supplementary File (S1)**  Click here for additional data file

Genes (9): AGR2, ALB, APOE, F2, FAP, NKX3-1, PIGR, SLC45A3, TRIB1
Column: DataSheet_1.xlsx-Sheet5-L_UP
Caption: of candidate lncRNAs, miRNAs, and mRNAs were calculated by the equation −ΔCT (11). The **Supplementary File (S1)**  Click here for additional data file

Genes (16): ALB, APOE, ARFGEF3, COL9A2, COXFA4L3, F2, FAM3D, FAP, GPR160, NKX3-1, OR51E2, PIGR, RAB17, SLC45A3, TMEFF2, TRIB1
Column: DataSheet_1.xlsx-Sheet5-LA_UP
Caption: of candidate lncRNAs, miRNAs, and mRNAs were calculated by the equation −ΔCT (11). The **Supplementary File (S1)**  Click here for additional data file

Genes (15): ALB, AMACR, APOE, CENPM, F2, FAP, HPN, PDLIM5, PTPRN2, RAB3B, RAC3, SCD, SIM2, TRIB3, VSTM2L
Column: DataSheet_1.xlsx-Sheet5-MET_UP
Caption: of candidate lncRNAs, miRNAs, and mRNAs were calculated by the equation −ΔCT (11). The **Supplementary File (S1)**  Click here for additional data file

Genes (9): AGA, ALB, APOE, ASPHD1, F2, FAP, LCP1, LYPLA1, TOX3
Column: DataSheet_1.xlsx-Sheet5-BR_UP
Caption: of candidate lncRNAs, miRNAs, and mRNAs were calculated by the equation −ΔCT (11). The **Supplementary File (S1)**  Click here for additional data file

Genes (167): A1BG, ABO, ACACB, ACHE, ACTA1, ACTA2, ACTC1, ACTG2, ACVRL1, ADA, ADAMTS1, ADCY5, ADH1B, ADRA1A, AGER, AKAP19, ANGPT1, ANGPTL1, ANK2, ANO4, ASPA, ATP1A2, ATP1B2, BDNF, BMP1, BMP4, C1QL1, C1S, C7, CA3, CAMK1G, CAV1, CAV2, CCDC8, CCDC80, CCND2, CD200, CD44, CEL, CFD, CHRDL1, CLIP3, CLIP4, CLMP, CLU, COL13A1, COL14A1, COL17A1, COL4A6, COL6A1, CPA6, CPAP, CPEB1, CPNE5, CXCL12, CYP3A5, DCN, DPT, DTNA, ECRG4, EDNRB, EFEMP1, ELANE, ENO2, EZH1, F10, FBLN1, FERMT2, FGF18, FGF7, FHL1, FHOD3, FLT3LG, FXYD1, GATA5, GNAO1, GPM6B, GPR161, GSTM5, HIF3A, HOXD10, HOXD13, ID4, IGF1, IL10, INPP5D, IP6K3, IRAG1, ITGA5, ITGA6, ITGA8, ITGB1BP2, ITGB3, JAZF1, KCNAB1, KCNMA1, KRT14, KRT23, LGR6, LMO3, LMOD1, MAL, MASP1, MET, MMP1, MROH7, MSRB3, MYH11, MYL2, MYOT, NEXN, NRG1, NRG2, NTRK3, OGN, PAGE4, PALLD, PENK, PGF, PGM5, PGR, PLAC9, PLEKHH2, PLG, PLP1, PMP22, PPARGC1A, PPP1R1A, PTGDS, PTGER2, PTN, RAB40A, RARRES2, RASL12, RBFOX3, RBMS3, RBP1, RGS9, RNF112, S100A6, SCGB3A1, SEMA6D, SGCA, SLC14A1, SLFN13, SLIT3, SMOC1, SNAI2, SPON1, SRPX, STAC, STK33, TCF21, TMEM100, TMEM132C, TMEM200B, TMLHE, TNS1, TPM2, TRPC1, TSLP, VGLL3, VSTM4, WFDC1, WIF1, WNT2B, ZFP36L2
Column: DataSheet_1.xlsx-Sheet5-BPH_DOWN
Caption: of candidate lncRNAs, miRNAs, and mRNAs were calculated by the equation −ΔCT (11). The **Supplementary File (S1)**  Click here for additional data file

Genes (14): BDNF, CD44, COL27A1, CXCL12, FGF18, GSTM1, IL10, ITGA5, ITGA6, ITGB3, LCAT, MET, MMP1, PLG
Column: DataSheet_1.xlsx-Sheet5-L_DOWN
Caption: of candidate lncRNAs, miRNAs, and mRNAs were calculated by the equation −ΔCT (11). The **Supplementary File (S1)**  Click here for additional data file

Genes (13): ANGPTL1, BDNF, CD44, CXCL12, FGF18, IL10, ITGA5, ITGA6, ITGB3, MET, MMP1, PLG, TCAP
Column: DataSheet_1.xlsx-Sheet5-LA_DOWN
Caption: of candidate lncRNAs, miRNAs, and mRNAs were calculated by the equation −ΔCT (11). The **Supplementary File (S1)**  Click here for additional data file

Genes (51): ADGRD1, BDNF, BMP5, C16orf89, CD44, CKM, CLU, COL14A1, COL4A6, CPEB1, CXCL12, DST, EHD2, FAM107A, FBLN1, FGF18, FGF7, FOXF2, FXYD6, GNAO1, HIF3A, HSD11B1, IGF1, IGFBP6, IL10, INSYN1, ITGA5, ITGA6, ITGB3, ITIH5, KCNIP3, KRT14, LDB3, MET, MMP1, NRG2, NRP2, PGM5, PGR, PLG, PMP22, PRKCA, PTGIS, S100A4, SBSPON, TBX4, TIMP3, TRPC1, VCL, WNT2, ZEB2
Column: DataSheet_1.xlsx-Sheet5-MET_DOWN
Caption: of candidate lncRNAs, miRNAs, and mRNAs were calculated by the equation −ΔCT (11). The **Supplementary File (S1)**  Click here for additional data file

Genes (35): ASPA, BDNF, BMP5, CAMK1G, CD44, CXCL12, DCN, FGF18, FXYD6, HOXD13, HPD, IL10, ITGA5, ITGA6, ITGB3, KRT23, LDB3, MAP1B, MASP1, MET, MMP1, NCAM1, NLRP1, NRP2, PDE1C, PENK, PLG, RBP1, RBP4, S100A4, SBSPON, SERPINA5, SPON1, TPM2, VCL
Column: DataSheet_1.xlsx-Sheet5-BR_DOWN
Caption: of candidate lncRNAs, miRNAs, and mRNAs were calculated by the equation −ΔCT (11). The **Supplementary File (S1)**  Click here for additional data file

Genes (15): ALB, APOE, BDNF, CD44, CXCL12, F2, FAP, FGF18, IL10, ITGA5, ITGA6, ITGB3, MET, MMP1, PLG
Column: fonc-13-1142275.nxml--Hub_genes; fonc-13-1142275.nxml--Groups; Table_1.docx-0-Indexes
Caption: expression levels and increased tumor stages ( Table 8 ) and Gleason scores ( **Table 9**)  The expression levels of candidate mRNAs with Gleason degree in PCa patientsOncogenesALBAPOEF2FAPTumor suppressor genesCD44CXCL12IL10ITGB3BDNFMETPLGMMP1ITGA6ITGA5FGF18

Paper: PMC10215985
